Paper: PMC9172918
Source: Rummagene, which extracts columns of genes from supplementary tables. Genes are given as human symbols even where the study used another organism, and not in the table's order.

Column: KONI_A_2003532_SM6482.docx-0-Adapter_molecules_mAb
Caption: Supplemental Material  Click here for additional data file
Genes (17): CD19, CD276, CD33, CD38, CD47, CLEC12A, EGFR, ERBB2, FLT3, FUT4, IL3RA, KIT, LAIR1, MME, PROM1, ROR1, SDC1

Column: KONI_A_2003532_SM6482.docx-1-Antibodies_for_flow_cytometry
Caption: Supplemental Material  Click here for additional data file
Genes (9): CD19, CD4, CD8A, FAS, MME, NGFR, PTPRC, SDC1, SELL
